Gene lists read by software from the paper's tables and supplementary files (Rummagene). Names were converted to human gene symbols, whatever the organism studied; row order is not kept.

Genes (49): PPM1D, TMEM74B, CDC37L1, FGF2, PLAG1, SALL1, SLC35G1, STK33, PRDM4, TSPYL2, WEE1, SMURF1, SREK1, RSPO3, SLIT2, PAPPA, MED26, MGAT4A, CDK17, C1orf21, TLK1, ZBTB34, TENM2, GOLGA1, CACUL1, SLC20A2, WNT3A, CPEB2, LSM11, AKT3, CFAP45, E2F3, CCNE1, KDSR, RAB9B, ASH1L, ATXN2, COP1, USP25, UBE4B, ATXN7L2, SMAD7, RARS1, CTTNBP2, WIPI2, DYRK1B, SLC11A2, BTRC, ARHGAP20
Column: 41598_2017_2694_MOESM5_ESM.xls-miR-15b-5p-Gene_Id; 41598_2017_2694_MOESM5_ESM.xls-miR-15b-5p-name
Caption: The putative mRNAs targeted by the 6 mentioned miRNAs (i.e. miR-126, miR-15b, miR-1**4**)  Suppl Table 4

Genes (47): PLXNB2, BAK1, SLC7A5, SLC15A4, SDC2, TNFRSF10B, SMARCC2, ZNF219, ZBTB35, IRS1, DIP2C, HERPUD1, KANK2, IL6ST, SLC37A3, CAMSAP1, RHOU, EFHD2, KDM6A, FBXO33, NFASC, TRAF7, PMM1, CRNKL1, CDKN2AIP, PTPN9, INTS9, THAP6, ANTXR2, CFAP61, ARHGAP8, ARMCX1, MEX3C, SOX2, CRK, LRP6, TSC1, SPRED1, SOX21, B4GALT4, EGFL7, PRMT5, ITGA6, ZNF556, PPFIA1, KCNJ1, PLK2
Column: 41598_2017_2694_MOESM5_ESM.xls-miR-126-3p-Gene_Id
Caption: The putative mRNAs targeted by the 6 mentioned miRNAs (i.e. miR-126, miR-15b, miR-1**4**)  Suppl Table 4

Genes (48): EGFL7, IL6ST, ZNF556, PLK2, SOX2, TRAF7, SLC37A3, NFASC, TNFRSF10B, ZNF219, SMARCC2, MEX3C, LRP6, PPFIA1, ARHGAP8, BAK1, B4GALT4, PRMT5, SPRED1, CRNKL1, ARMCX1, ANTXR2, IRS1, TSC1, ZBTB35, PLXNB2, THAP6, KANK2, KDM6A, CAMSAP1, PMM1, DIP2C, INTS9, F8A3, CFAP61, EFHD2, SOX21, CDKN2AIP, PTPN9, FBXO33, SLC15A4, ITGA6, CRK, HERPUD1, SLC7A5, SDC2, RHOU, KCNJ1
Column: 41598_2017_2694_MOESM5_ESM.xls-miR-126-3p-name
Caption: The putative mRNAs targeted by the 6 mentioned miRNAs (i.e. miR-126, miR-15b, miR-1**4**)  Suppl Table 4

Genes (48): RBPMS2, PPP3CA, ACTB, CYP46A1, BLM, SKP1, DOK6, CAMSAP2, TBC1D14, SRGAP1, ADRB3, RBM20, ZFP90, EMX2, GOLGB1, CLEC16A, GRB10, SCFD1, SCN2A, HNRNPH2, BRWD3, CMAS, SEMA3A, SNW1, LRP5, PCBP2, LRCH2, PHKB, NOTO, ABHD17C, EXOC8, TFAP2A, OS9, TBPL1, TRIM2, DERA, SPMIP9, CACNA1D, RAD23B, RTKN, HS3ST4, FLNB, EBF1, YES1, MDFIC, CTNNBIP1, ST6GALNAC3, ERLIN1
Column: 41598_2017_2694_MOESM5_ESM.xls-miR-145-5p-Gene_Id
Caption: The putative mRNAs targeted by the 6 mentioned miRNAs (i.e. miR-126, miR-15b, miR-1**4**)  Suppl Table 4

Genes (49): OS9, MDFIC, RBM20, CACNA1D, BLM, GOLGB1, GRB10, LRP5, PPP3CA, TBPL1, CTNNBIP1, NOTO, RBPMS2, SKP1, ADRB3, ST6GALNAC3, SCFD1, TRIM2, RTKN, YES1, PHKB, EMX2, TFAP2A, CYP46A1, DERA, CAMSAP2, PCBP2, CMAS, HNRNPH2, HS3ST4, EBF1, DOK6, BRWD3, SPMIP9, SCN2A, SEMA3A, FLNB, EXOC8, SNW1, RAD23B, ACTB, CLEC16A, ERLIN1, ZFP90, ABHD17C, TBC1D14, CCDC39, LRCH2, SRGAP1
Column: 41598_2017_2694_MOESM5_ESM.xls-miR-145-5p-name
Caption: The putative mRNAs targeted by the 6 mentioned miRNAs (i.e. miR-126, miR-15b, miR-1**4**)  Suppl Table 4

Genes (46): ADCY4, FMN1, SEC22A, KPRP, NPL, KDM3B, FBXL17, SMG7, ADGRB1, ATXN1, POLA2, NUTM2D, GIN1, NCKAP5, RERE, ZNF473, CFAP44, PHF7, TSG101, KRT222, AQR, EDA2R, GOLGB1, MSI1, PCDHAC1, BSN, ERCC3, SLC16A2, TMEM182, PRKAR2A, SSX7, SGMS1, DNAH3, HOOK3, MED1, RAB35, NELFE, SORL1, ECHDC2, STX6, DCTN3, EPHB2, PCDH10, CHMP7, ATAT1, FCRL3
Column: 41598_2017_2694_MOESM5_ESM.xls-miR-185-5p-Gene_Id
Caption: The putative mRNAs targeted by the 6 mentioned miRNAs (i.e. miR-126, miR-15b, miR-1**4**)  Suppl Table 4

Genes (49): ADCY4, SMG7, FBXL17, DCTN3, STX6, RERE, PCDHAC1, SLC16A2, CHMP7, ATXN1, RAB35, TMEM182, SGMS1, EPPK1, SEC22A, KRT222, GOLGB1, SORL1, DNAH3, GIN1, ZNF473, ADGRB1, PHF7, BSN, POLA2, NCKAP5, ECHDC2, ERCC3, NUTM2D, PRKAR2A, NELFE, TSG101, NPL, KDM3B, ATAT1, SSX7, PALM2AKAP2, HOOK3, PCDH10, FMN1, KPRP, EPHB2, AQR, MSI1, CFAP44, EDA2R, PAK6, MED1, FCRL3
Column: 41598_2017_2694_MOESM5_ESM.xls-miR-185-5p-name
Caption: The putative mRNAs targeted by the 6 mentioned miRNAs (i.e. miR-126, miR-15b, miR-1**4**)  Suppl Table 4

Genes (50): BRCA1, TNRC6A, ADAT2, SYNGR1, HINT1, CSF1, ATOSA, CHRM3, CDY2B, PHF20L1, APTX, REV3L, SYNGAP1, OBSCN, TP53BP1, SRCAP, CTNND1, NLK, PAM, SDR42E1, MKRN3, NRF1, CYP3A5, PTPN9, P4HA3, ACVR1, LAMTOR4, PPP1CC, ING3, PSMD1, TXLNG, NCR3LG1, HK3, CDY2A, TMEM131L, TMEM186, SARNP, PKP4, PGPEP1, FAM9C, SLC32A1, RPL36A-HNRNPH2, C22orf39, UHRF2, MTREX, TTPAL, RSPRY1, HIPK2, ETF1, PTPRK
Column: 41598_2017_2694_MOESM5_ESM.xls-miR-197-3p-Gene_Id; 41598_2017_2694_MOESM5_ESM.xls-miR-197-3p-name
Caption: The putative mRNAs targeted by the 6 mentioned miRNAs (i.e. miR-126, miR-15b, miR-1**4**)  Suppl Table 4

Genes (46): DACT2, TNPO1, INPP4B, REST, CALU, GLRA3, ABR, DST, CEP350, ITIH5, VEZF1, ABCD3, MAT2A, DTWD2, ATF2, RBPJ, TNFAIP8, STX16, TMED7, RFX5, SIAH1, CRIPTO, TNRC6A, SP1, TIAL1, MLANA, CNOT3, FAR1, GOLGA1, SOX4, TRMT61B, ZDHHC5, PURB, PSMD1, ROBO1, WNK3, FAM3C, MAP3K8, NEDD4, TSPAN2, TEX15, TARDBP, DDHD2, CD163L1, PPP2R5A, NAV3
Column: 41598_2017_2694_MOESM5_ESM.xls-miR-299-5p-GeneId; 41598_2017_2694_MOESM5_ESM.xls-miR-299-5p-name
Caption: The putative mRNAs targeted by the 6 mentioned miRNAs (i.e. miR-126, miR-15b, miR-1**4**)  Suppl Table 4

Paper: PMC5466648
